Paper: PMC11680361
Gene lists read by software from the paper's tables and supplementary files (Rummagene). Names were converted to human gene symbols, whatever the organism studied; row order is not kept.

Column: vetsci-11-00663.nxml-Table_1-Gene_Name
Genes (9): ABCA1, ABCG1, CYP1A1, FADS2, GAPDH, LDLR, MYLIP, SCD, SREBF1

Column: vetsci-11-00663.nxml-Table_3-Gene_Name
Genes (8): ABCA1, ABCG1, CYP1A1, FADS2, LDLR, MYLIP, SCD, SREBF1
